Paper: PMC8991564
Gene lists read by software from the paper's tables and supplementary files (Rummagene). Names were converted to human gene symbols, whatever the organism studied; row order is not kept.

Column: 12876_2022_2242_MOESM1_ESM.xls-2_Glucose-Unnamed_1; 12876_2022_2242_MOESM1_ESM.xls-2_AST_ALT_TG-Unnamed_1
Caption: Data of all experiments are included in the Additional file **1**  Additional file 1. Data of all experiments
Genes (15): ACKR2 ATP5PF F3 DIO3 F2 DIO2 MSH5 MAB21L3 BAG6 PRB3 C6orf47 GPANK1 F5 ARHGEF15 CLIC1
